Paper: PMC3499393
Source: Rummagene, which extracts columns of genes from supplementary tables. Genes are given as human symbols even where the study used another organism, and not in the table's order.

Column: 1475-2891-11-82.nxml--Unnamed_0
Caption: n-3 PUFA supplementation, with a significant increase in the blood of depressed subjects (Table **2**)  Immunological parameters: pre and post treatment immune marker comparison between the two groups of depressed subjectsCD2CD19CD3CD4CD8CD16CD4/CD8IL-5IL-15
Genes (6): CD19, CD2, CD4, CD8A, IL15, IL5
